Paper: PMC12356745 (part 6 of 8)
Source: Rummagene, which extracts columns of genes from supplementary tables. Genes are given as human symbols even where the study used another organism, and not in the table's order.

Column: 12015_2025_10896_MOESM2_ESM.pdf-356-HEATR6; 12015_2025_10896_MOESM2_ESM.pdf-805-ENSG00000068097
Genes (40): ACE APPBP2 BCAS3 BRIP1 CA4 CCDC47 CD79B CHCT1 CSH1 CSH2 CSHL1 CYB561 DCAF7 DDX42 EFCAB3 FTSJ3 GH1 GH2 ICAM2 INTS2 KCNH6 LIMD2 MAP3K3 MARCHF10 MED13 METTL2A MRC2 NACA2 PPM1D PRR29 PSMC5 SCN4A SMARCD2 STRADA TACO1 TANC2 TBX2 TBX4 TLK2 USP32

Column: 12015_2025_10896_MOESM2_ESM.pdf-357-ERN1; 12015_2025_10896_MOESM2_ESM.pdf-806-ENSG00000178607
Genes (40): ABCA10 ABCA5 ABCA6 ABCA8 ABCA9 AMZ2 APOH ARSG AXIN2 BPTF C17orf58 CACNG1 CACNG4 CACNG5 CEP112 CEP95 DDX5 FAM20A GNA13 HELZ KCNJ16 KCNJ2 KPNA2 LRRC37A3 MAP2K6 MILR1 NOL11 PECAM1 PITPNC1 POLG2 PRKAR1A PRKCA PSMD12 RGS9 SLC16A6 SLC39A11 SMURF2 SOX9 TEX2 WIPI1

Column: 12015_2025_10896_MOESM2_ESM.pdf-358-SSTR2; 12015_2025_10896_MOESM2_ESM.pdf-807-ENSG00000180616
Genes (46): ARMC7 ATP5PD BTBD17 CD300A CD300C CD300E CD300H CD300LB CD300LD CD300LF CDC42EP4 CDR2L COG1 CPSF4L DNAI2 FADS6 FDXR GGA3 GPR142 GPRC5C GRB2 GRIN2C HID1 JPT1 KCTD2 KIF19 MIF4GD MRPL58 MRPS7 MTNAP1 NAT9 NHERF1 NT5C NUP85 OTOP2 OTOP3 RAB37 RPL38 SDK2 SLC16A5 SLC25A19 SLC38A12 SUMO2 TTYH2 USH1G VCF1

Column: 12015_2025_10896_MOESM2_ESM.pdf-359-TMEM94
Genes (42): AANAT ACOX1 CASKIN2 CDK3 CYGB ERLN EVPL EXOC7 FBF1 FOXJ1 GALK1 GALR2 H3-3B ITGB4 JMJD6 LLGL2 METTL23 MRPL38 MXRA7 MYO15B PRCD PRPSAP1 QRICH2 RECQL5 RHBDF2 RNF157 SAP30BP SMIM5 SPHK1 SRP68 ST6GALNAC1 ST6GALNAC2 TEN1 TRIM47 TRIM65 TSEN54 UBALD2 UBE2O UNC13D UNK WBP2 ZACN

Column: 12015_2025_10896_MOESM2_ESM.pdf-360-SRSF2; 12015_2025_10896_MOESM2_ESM.pdf-809-ENSG00000161547
Genes (38): AFMID BIRC5 C1QTNF1 CANT1 CARD14 CBX2 CBX4 CBX8 CCDC40 CEP295NL CYTH1 DNAH17 EIF4A3 ENDOV ENGASE ENPP7 GAA IL40 LGALS3BP MFSD11 MGAT5B PGS1 RBFOX3 RNF213 SEC14L1 SEPTIN9 SGSH SLC26A11 SOCS3 SYNGR2 TBC1D16 TIMP2 TK1 TMC6 TMC8 TMEM235 TNRC6C USP36

Column: 12015_2025_10896_MOESM2_ESM.pdf-361-gene_ENSG000; 12015_2025_10896_MOESM2_ESM.pdf-810-ENSG00000279273
Genes (41): ACTG1 ALYREF ANAPC11 ARHGDIA ARL16 ASPSCR1 BAHCC1 BAIAP2 CCDC137 CENPX CEP131 CHMP6 FAAP100 FSCN2 GCGR HGS LMTK1 LRRC45 MAFG MCRIP1 MRPL12 MYADML2 NDUFAF8 NOTUM NPB NPLOC4 NPTX1 OXLD1 P4HB PCYT2 PDE6G PPP1R27 PVALEF PYCR1 RAC3 RPTOR SIRT7 SLC25A10 SLC38A10 TEPSIN TSPAN10

Column: 12015_2025_10896_MOESM2_ESM.pdf-362-DCXR; 12015_2025_10896_MOESM2_ESM.pdf-811-ENSG00000169738
Genes (41): ADCYAP1 CCDC57 CD7 CETN1 CLUL1 COLEC12 CSNK1D CYBC1 DUS1L EMILIN2 ENOSF1 FASN FN3K FN3KRP FOXK2 GPS1 HEXD LPIN2 METRNL METTL4 MYL12A MYOM1 NARF NDC80 OGFOD3 QTGAL RAB40B RFNG SECTM1 SLC16A3 SMCHD1 TBCD TEX19 THOC1 TUBB8B TYMS USP14 UTS2R WDR45B YES1 ZNF750

Column: 12015_2025_10896_MOESM2_ESM.pdf-363-MYL12B; 12015_2025_10896_MOESM2_ESM.pdf-812-ENSG00000118680
Genes (41): AFG3L2 AKAIN1 ANKRD12 ANKRD62 APCDD1 ARHGAP28 CEP192 CEP76 CHMP1B CIDEA DLGAP1 EPB41L3 GNAL IMPA2 L3MBTL4 LAMA1 LDLRAD4 LRRC30 MPPE1 MTCL1 NAPG NDUFV2 PIEZO2 PPP4R1 PRELID3A PSMG2 PTPN2 PTPRM RAB12 RAB31 RALBP1 SEH1L SLC35G4 SPIRE1 TGIF1 TMEM200C TUBB6 TWSG1 TXNDC2 VAPA ZBTB14

Column: 12015_2025_10896_MOESM2_ESM.pdf-364-FAM210A; 12015_2025_10896_MOESM2_ESM.pdf-813-ENSG00000177150
Genes (40): ABHD3 ANKRD29 ANKRD30B AQP4 CABLES1 CABYR CDH2 CHST9 CTAGE1 DSC1 DSC2 DSC3 DSG1 DSG4 ESCO1 GATA6 GREB1L HRH4 IMPACT KCTD1 LAMA3 MC2R MC5R MIB1 NPC1 OSBPL1A POTEC PSMA8 RBBP8 RIOK3 RMC1 RNMT ROCK1 SLC35D4 SNRPD1 SS18 TAF4B TTC39C ZNF519 ZNF521

Column: 12015_2025_10896_MOESM2_ESM.pdf-365-DSG3; 12015_2025_10896_MOESM2_ESM.pdf-814-ENSG00000134757
Genes (34): ASXL3 B4GALT6 CCDC178 CELF4 DSG2 DTNA ELP2 FHOD3 GALNT1 GAREM1 INO80C KIAA1328 KLHL14 MAPRE2 MEP1B MOCOS NOL4 PIK3C3 RIT2 RMP24 RNF125 RNF138 RPRD1A SETBP1 SLC25A52 SLC39A6 SYT4 TPGS2 TRAPPC8 TTR ZNF24 ZNF396 ZNF397 ZSCAN30

Column: 12015_2025_10896_MOESM2_ESM.pdf-366-SLC14A2
Genes (32): ACAA2 ARK2C ARK2N ATP5F1A C18orf32 CFAP53 CTIF CXXC1 DYM ELOA2 EPG5 HAUS1 HDHD2 IER3IP1 KATNAL2 LIPG LOXHD1 MAPK4 MBD1 MRO MYO5B PIAS2 PSTPIP2 RPL17 SIGLEC15 SKA1 SKOR2 SLC14A1 SMAD2 SMAD7 ST8SIA5 ZBTB7C

Column: 12015_2025_10896_MOESM2_ESM.pdf-367-ME2; 12015_2025_10896_MOESM2_ESM.pdf-816-ENSG00000082212
Genes (44): ALPK2 ATP8B1 BCL2 BOD1L2 C18orf54 CCBE1 CCDC68 CDH20 CPLX4 DCC DYNAP ELAC1 FECH GRP KDSR LMAN1 MALT1 MBD2 MC4R MEX3C NARS1 NEDD4L ONECUT2 PHLPP1 PIGN PMAIP1 POLI RAB27B RAX RELCH RNF152 SEC11C SERPINB12 SERPINB5 SMAD4 ST8SIA3 STARD6 TCF4 TNFRSF11A TXNL1 VPS4B WDR7 ZCCHC2 ZNF532

Column: 12015_2025_10896_MOESM2_ESM.pdf-368-SERPINB13; 12015_2025_10896_MOESM2_ESM.pdf-817-ENSG00000197641
Genes (37): ATP9B C18orf63 CBLN2 CCDC102B CD226 CDH19 CDH7 CNDP1 CNDP2 CYB5A DIPK1C DOK6 DSEL FBXO15 GALR1 HMSD MBP NETO1 NFATC1 PTGR3 RTTN SALL3 SERPINB10 SERPINB11 SERPINB2 SERPINB3 SERPINB4 SERPINB7 SERPINB8 SMIM21 SOCS6 TIMM21 TMX3 TSHZ1 ZNF236 ZNF407 ZNF516

Column: 12015_2025_10896_MOESM2_ESM.pdf-369-gene_ENSG000; 12015_2025_10896_MOESM2_ESM.pdf-818-ENSG00000279637
Genes (42): ADNP2 ARID3A AZU1 BSG C2CD4C CDC34 CFD CIMAP1D CNN2 CTDP1 ELANE FGF22 FSTL3 GRIN3B GZMM HCN2 HSBP1L1 KCNG2 KISS1R MADCAM1 MED16 MIER2 MISP OR4F17 PALM PARD6G PLPP2 PLPPR3 POLRMT PRSS57 PRTN3 PTBP1 R3HDM4 RBFA RNF126 SHC2 SLC66A2 SPMAP2 TMEM259 TPGS1 TXNL4A WDR18

Column: 12015_2025_10896_MOESM2_ESM.pdf-370-gene_ENSG000
Genes (43): ABCA7 ABHD17A ADAMTSL5 ADAT3 AP3D1 APC2 ARHGAP45 ATP5F1D ATP8B3 BTBD2 C19orf25 CBARP CIRBP CSNK1G2 DAZAP1 DOT1L EFNA2 FAM174C GAMT GPX4 IZUMO4 KLF16 MBD3 MEX3D MIDN MKNK2 MOB3A NDUFS7 ONECUT3 PCSK4 PLEKHJ1 PLK5 POLR2E PWWP3A REEP6 REXO1 RPS15 SBNO2 SCAMP4 SF3A2 STK11 TCF3 UQCR11

Column: 12015_2025_10896_MOESM2_ESM.pdf-371-AMH; 12015_2025_10896_MOESM2_ESM.pdf-820-ENSG00000104899
Genes (41): CACTIN CELF5 DIRAS1 DOHH FZR1 GADD45B GIPC3 GNA11 GNA15 GNG7 HMG20B JSRP1 LINGO3 LMNB2 LSM7 MFSD12 NCLN NFIC OAZ1 PEAK3 PIP5K1C S1PR4 SGTA SLC39A3 SMIM24 SMIM44 SPPL2B TBXA2R TEKTIP1 THOP1 TIMM13 TJP3 TLE2 TLE5 TLE6 TMPRSS9 ZNF554 ZNF555 ZNF556 ZNF57 ZNF77

Column: 12015_2025_10896_MOESM2_ESM.pdf-372-APBA3; 12015_2025_10896_MOESM2_ESM.pdf-821-ENSG00000011132
Genes (44): ANKRD24 ARRDC5 ATCAY CHAF1A CREB3L3 DAPK3 DPP9 EBI3 EEF2 FEM1A FSD1 HDGFL2 KDM4B LRG1 MAP2K2 MATK MPND MRPL54 MYDGF NMRK2 PIAS4 PLIN3 PLIN4 PLIN5 PTPRS RAX2 RPL36 SAFB SAFB2 SEMA6B SH3GL1 SHD SIRT6 STAP2 TICAM1 TINCR TIPE1 TMIGD2 UBXN6 UHRF1 YJU2 ZBTB7A ZFR2 ZNRF4

Column: 12015_2025_10896_MOESM2_ESM.pdf-373-MICOS13; 12015_2025_10896_MOESM2_ESM.pdf-822-ENSG00000174917
Genes (42): ACER1 ACSBG2 ADGRE1 ALKBH7 C3 CAPS CATSPERD CD70 CLPP CRB3 DENND1C DUS3L FUT3 FUT5 FUT6 GPR108 GTF2F1 HSD11B1L KHSRP LONP1 MBD3L2 MBD3L2B MBD3L3 MBD3L4 MBD3L5 MLLT1 NDUFA11 NRTN PRR22 PSPN RANBP3 RFX2 SH2D3A SLC25A23 SLC25A41 TNFSF14 TNFSF9 TRIP10 TUBB4A VAV1 VMAC ZNF557

Column: 12015_2025_10896_MOESM2_ESM.pdf-374-INSR; 12015_2025_10896_MOESM2_ESM.pdf-823-ENSG00000171105
Genes (40): ANGPTL4 ARHGEF18 CAMSAP3 CCL25 CD209 CD320 CERS4 CLEC4G CLEC4M CTXN1 ELAVL1 EVI5L FBN3 FCER2 HNRNPM KANK3 LRRC8E MAP2K7 MARCHF2 MCEMP1 MCOLN1 NDUFA7 PCP2 PET100 PEX11G PNPLA6 PRAM1 PRR36 RAB11B RETN RPS28 SAXO5 SNAPC2 STXBP2 TGFBR3L TIMM44 TRAPPC5 XAB2 ZNF358 ZNF414

Column: 12015_2025_10896_MOESM2_ESM.pdf-375-MYO1F
Genes (44): ACTL9 ADAMTS10 ANGPTL6 COL5A3 DNMT1 EIF3G FBXL12 ICAM1 ICAM4 ICAM5 MBD3L1 MRPL4 MUC16 NFILZ OLFM2 OR1M1 OR2Z1 OR7D2 OR7D4 OR7E24 OR7G1 OR7G2 OR7G3 P2RY11 PIN1 PPAN PPAN-P2RY11 RDH8 S1PR2 SHFL UBL5 ZGLP1 ZNF121 ZNF177 ZNF266 ZNF317 ZNF426 ZNF558 ZNF559 ZNF560 ZNF561 ZNF562 ZNF699 ZNF846

Column: 12015_2025_10896_MOESM2_ESM.pdf-376-FDX2; 12015_2025_10896_MOESM2_ESM.pdf-825-ENSG00000267673
Genes (44): ACP5 ANGPTL8 AP1M2 ATG4D C19orf38 CARM1 CCDC159 CDC37 CDKN2D CNN1 DNM2 DOCK6 ECSIT ELAVL3 ELOF1 EPOR ICAM3 ILF3 KANK2 KEAP1 KRI1 LDLR ODAD3 PDE4A PLPPR2 PRKCSH QTRT1 RAB3D RAVER1 RGL3 S1PR5 SLC44A2 SMARCA4 SPC24 SWSAP1 TIMM29 TMED1 TMEM205 TSPAN16 TYK2 YIPF2 ZNF627 ZNF653 ZNF823

Column: 12015_2025_10896_MOESM2_ESM.pdf-377-ZNF441; 12015_2025_10896_MOESM2_ESM.pdf-826-ENSG00000197044
Genes (34): BEST2 DHPS FBXW9 GET3 GNG14 HOOK2 JUNB MAN2B1 PRDX2 TNPO2 TRIR WDR83 WDR83OS ZNF136 ZNF20 ZNF433 ZNF439 ZNF44 ZNF440 ZNF442 ZNF443 ZNF490 ZNF491 ZNF563 ZNF564 ZNF625 ZNF69 ZNF700 ZNF709 ZNF763 ZNF791 ZNF799 ZNF844 ZNF878

Column: 12015_2025_10896_MOESM2_ESM.pdf-378-THSD8; 12015_2025_10896_MOESM2_ESM.pdf-827-ENSG00000284491
Genes (46): ADGRE5 ADGRL1 ASF1B BRME1 C19orf53 C19orf67 CACNA1A CALR CC2D1A DAND5 DCAF15 DDX39A DNAJB1 DNASE2 FARSA GADD45GIP1 GCDH GIPC1 IER2 IL27RA KLF1 LYL1 MAST1 MISP3 MRI1 NACC1 NANOS3 NFIX PALM3 PKN1 PODNL1 PRKACA PTGER1 RAD23A RFX1 RLN3 RNASEH2A RTBDN SAMD1 SMIM46 STX10 SYCE2 TECR TRMT1 YJU2B ZSWIM4

Column: 12015_2025_10896_MOESM2_ESM.pdf-379-NDUFB7; 12015_2025_10896_MOESM2_ESM.pdf-828-ENSG00000099795
Genes (42): ADGRE2 ADGRE3 AKAP8 AKAP8L AP1M1 BRD4 CASP14 CIB3 CLEC17A CYP4F11 CYP4F12 CYP4F2 CYP4F22 CYP4F3 CYP4F8 EPHX3 EPS15L1 FAM32A HACL2 HSH2D KLF2 NOTCH3 OR10H1 OR10H2 OR10H3 OR10H4 OR10H5 OR1I1 OR7A10 OR7A17 OR7A5 OR7C1 OR7C2 PGLYRP2 RAB8A RASAL3 SLC1A6 SYDE1 TEKTL1 TPM4 WIZ ZNF333

Column: 12015_2025_10896_MOESM2_ESM.pdf-380-gene_ENSG000; 12015_2025_10896_MOESM2_ESM.pdf-829-ENSG00000280332
Genes (39): ABHD8 ANKLE1 ANO8 B3GNT3 BABAM1 BST2 C19orf44 CALR3 CCDC194 CHERP COLGALT1 CPAMD8 DDA1 F2RL3 FCHO1 GTPBP3 HAUS8 INSL3 MAP1S MED26 MRPL34 MVB12A MYO9B NIBAN3 NR2F6 NWD1 NXNL1 OCEL1 PGLS PLVAP SIN3B SLC27A1 SLC35E1 SMIM7 TMEM221 TMEM38A UNC13A USE1 USHBP1

Column: 12015_2025_10896_MOESM2_ESM.pdf-381-JAK3
Genes (39): ARMC6 ARRDC2 CCDC124 CERS1 CIST1 COMP COPE CRLF1 CRTC1 DDX49 ELL FKBP8 GDF1 GDF15 HOMER3 IFI30 IL12RB1 IQCN ISYNA1 JUND KCNN1 KLHL26 KXD1 LRRC25 LSM4 MAST3 MPV17L2 PGPEP1 PIK3R2 RAB3A REX1BD RPL18A SLC25A42 SLC5A5 SSBP4 SUGP2 TMEM59L UBA52 UPF1

Column: 12015_2025_10896_MOESM2_ESM.pdf-382-TMEM161A
Genes (39): ATP13A1 BORCS8 CILP2 GATAD2A GMIP HAPLN4 LPAR2 MAU2 MEF2B NCAN NDUFA13 NR2C2AP PBX4 RFXANK SUGP1 TM6SF2 TSSK6 YJEFN3 ZNF100 ZNF101 ZNF14 ZNF253 ZNF429 ZNF43 ZNF430 ZNF431 ZNF486 ZNF493 ZNF506 ZNF626 ZNF66 ZNF682 ZNF708 ZNF714 ZNF737 ZNF738 ZNF85 ZNF90 ZNF93

Column: 12015_2025_10896_MOESM2_ESM.pdf-383-ZNF208
Genes (38): ANKRD27 C19orf12 CCNE1 CEP89 DPY19L3 FAAP24 GPATCH1 LRP3 NUDT19 PDCD5 PLEKHF1 POP4 RGS9BP RHPN2 RPSA2 SLC7A9 TDRD12 TSHZ3 UQCRFS1 URI1 VSTM2B WDR88 ZNF254 ZNF257 ZNF492 ZNF507 ZNF536 ZNF675 ZNF676 ZNF681 ZNF723 ZNF726 ZNF728 ZNF729 ZNF730 ZNF91 ZNF98 ZNF99

Column: 12015_2025_10896_MOESM2_ESM.pdf-384-SLC7A10; 12015_2025_10896_MOESM2_ESM.pdf-833-ENSG00000130876
Genes (41): ATP4A CD22 CEBPA CEBPG CHST8 DMKN FAM187B FFAR1 FFAR2 FFAR3 FXYD1 FXYD3 FXYD5 FXYD7 GAPDHS GARRE1 GPI GPR42 GRAMD1A HAMP HPN KCTD15 KRTDAP LGI4 LSM14A LSR MAG PDCD2L PEPD SBSN SCGB2B2 SCN1B TMEM147 UBA2 USF2 WTIP ZNF181 ZNF30 ZNF302 ZNF599 ZNF792

Column: 12015_2025_10896_MOESM2_ESM.pdf-385-PMIS2; 12015_2025_10896_MOESM2_ESM.pdf-834-ENSG00000283758
Genes (42): ALKBH6 APLP1 ARHGAP33 CAPNS1 CLIP3 COX6B1 COX7A1 ETV2 HAUS5 HCST HSPB6 IGFLR1 KIRREL2 KMT2B LIN37 LRFN3 NFKBID NPHS1 OVOL3 POLR2I PRODH2 PROSER3 PSENEN RBM42 SDHAF1 SYNE4 TBCB THAP8 TYROBP U2AF1L4 UPK1A WDR62 ZBTB32 ZFP14 ZFP82 ZNF146 ZNF260 ZNF382 ZNF461 ZNF529 ZNF565 ZNF566

Column: 12015_2025_10896_MOESM2_ESM.pdf-386-ZNF567; 12015_2025_10896_MOESM2_ESM.pdf-835-ENSG00000189042
Genes (42): ACTN4 C19orf33 CAPN12 CATSPERG DPF1 ECH1 EIF3K GGN KCNK6 LGALS4 LGALS7 LGALS7B MAP4K1 PPP1R14A PSMD8 RASGRP4 RYR1 SIPA1L3 SPINT2 SPRED3 TSLIG3C WDR87 YIF1B ZFP30 ZNF345 ZNF383 ZNF420 ZNF527 ZNF540 ZNF568 ZNF569 ZNF570 ZNF571 ZNF573 ZNF585A ZNF585B ZNF607 ZNF790 ZNF793 ZNF829 ZNF850 ZNF875

Column: 12015_2025_10896_MOESM2_ESM.pdf-387-gene_ENSG000; 12015_2025_10896_MOESM2_ESM.pdf-836-ENSG00000268083
Genes (45): ACP7 CCER2 CLC DLL3 DYRK1B EID2 EID2B FBL FBXO17 FBXO27 FCGBP GMFG HNRNPL IFNL1 IFNL2 IFNL3 IFNL4 LEUTX LGALS13 LGALS14 LGALS16 LRFN1 MAP3K10 MED29 MRPS12 NCCRP1 NFKBIB PAF1 PAK4 PLEKHG2 PSMC4 RINL RPS16 SAMD4B SARS2 SELENOV SIRT2 SUPT5H SYCN TIMM50 TTC9B ZFP36 ZNF546 ZNF780A ZNF780B

Column: 12015_2025_10896_MOESM2_ESM.pdf-388-CCNP; 12015_2025_10896_MOESM2_ESM.pdf-837-ENSG00000105219
Genes (40): ACTMAP AKT2 AXL B3GNT8 B9D2 BCKDHA BLVRB C19orf47 CCDC97 CEACAM21 CEACAM4 CEACAM5 CEACAM7 COQ8B CYP2A13 CYP2A6 CYP2A7 CYP2B6 CYP2F1 CYP2S1 DMAC2 EGLN2 ERICH4 EXOSC5 HIPK4 HNRNPUL1 ITPKC LTBP4 MIA NUMBL PLD3 PRX RAB4B SERTAD1 SERTAD3 SHKBP1 SNRPA SPTBN4 TGFB1 TMEM91

Column: 12015_2025_10896_MOESM2_ESM.pdf-389-gene_ENSG000; 12015_2025_10896_MOESM2_ESM.pdf-838-ENSG00000267881
Genes (43): ARHGEF1 ATP1A3 CD177 CD79A CEACAM1 CEACAM3 CEACAM6 CEACAM8 CIC CNFN CXCL17 DEDD2 DMRTC2 ERF ERFL ETHE1 GRIK5 GSK3A LIPE LYPD3 LYPD4 MEGF8 PAFAH1B3 PHLDB3 POU2F2 PRR19 PSG1 PSG11 PSG2 PSG3 PSG4 PSG5 PSG6 PSG7 PSG8 PSG9 RABAC1 RPS19 TEX101 TMEM145 ZNF526 ZNF574 ZNF575

Column: 12015_2025_10896_MOESM2_ESM.pdf-390-XRCC1; 12015_2025_10896_MOESM2_ESM.pdf-839-ENSG00000073050
Genes (41): BCAM BCL3 CADM4 CBLC CEACAM16 CEACAM19 CEACAM20 IGSF23 IRGC IRGQ KCNN4 LYPD5 NECTIN2 PINLYP PLAUR PVR SMG9 SRRM5 TOMM40 ZNF112 ZNF155 ZNF180 ZNF221 ZNF222 ZNF223 ZNF224 ZNF225 ZNF226 ZNF227 ZNF229 ZNF230 ZNF233 ZNF234 ZNF235 ZNF283 ZNF284 ZNF285 ZNF404 ZNF428 ZNF45 ZNF576

Column: 12015_2025_10896_MOESM2_ESM.pdf-391-APOE; 12015_2025_10896_MOESM2_ESM.pdf-840-ENSG00000130203
Genes (43): APOC1 APOC2 APOC4 BLOC1S3 CCDC61 CKM CLASRP CLPTM1 DMPK DMWD EML2 ERCC1 ERCC2 EXOC3L2 FBXO46 FOSB FOXA3 GEMIN7 GIPR GPR4 IRF2BP1 KLC3 MARK4 MEIOSIN MYPOP NANOS2 NKPD1 NOVA2 OPA3 POLR1G PPM1N PPP1R13L PPP1R37 QPCTL RELB RSPH6A RTN2 SIX5 SNRPD2 SYMPK TRAPPC6A VASP ZNF296

Column: 12015_2025_10896_MOESM2_ESM.pdf-392-PGLYRP1; 12015_2025_10896_MOESM2_ESM.pdf-841-ENSG00000008438
Genes (44): AP2S1 ARHGAP35 BBC3 BICRA BSPH1 C5AR1 C5AR2 CALM3 CCDC8 CCDC9 CRX DACT3 DHX34 EHD2 FKRP GNG8 HIF3A IGFL1 IGFL2 IGFL3 IGFL4 INAFM1 KPTN MEIS3 NAPA NOP53 NPAS1 PNMA8A PNMA8B PNMA8C PPP5C PRKD2 PTGIR SAE1 SELENOW SLC1A5 SLC8A2 STRN4 SULT2A1 TMEM160 TPRX1 TPRX2 ZC3H4 ZNF541

Column: 12015_2025_10896_MOESM2_ESM.pdf-393-ELSPBP1; 12015_2025_10896_MOESM2_ESM.pdf-842-ENSG00000169393
Genes (44): BAX BCAT2 CA11 CABP5 CARD8 CGB3 CYTH2 DBP DHDH EMP3 FGF21 FTL FUT1 FUT2 GRIN2D GRWD1 GYS1 HSD17B14 IZUMO1 KCNJ14 KDELR1 LHB LIG1 LMTK3 MAMSTR NTN5 NUCB1 ODAD1 PLA2G4C PLEKHA4 PPP1R15A RASIP1 RPL18 RUVBL2 SACK1E SAXO3 SPACA4 SPHK2 SULT2B1 SYNGR4 TMEM143 TULP2 ZNF114 ZSWIM9

Column: 12015_2025_10896_MOESM2_ESM.pdf-394-CGB2; 12015_2025_10896_MOESM2_ESM.pdf-843-ENSG00000104818
Genes (45): ADM5 AKT1S1 ALDH16A1 AP2A1 BCL2L12 C19orf73 CD37 CGB1 CGB5 CGB7 CGB8 CPT1C DKKL1 FCGRT FLT3LG FUZ GFY HRC IRF3 KASH5 KCNA7 LIN7B MED25 NOSIP NTF4 PIH1D1 PNKP PPFIA3 PRMT1 PRR12 PRRG2 PTH2 PTOV1 RCN3 RPL13A RPS11 RRAS SCAF1 SLC17A7 SLC6A16 SNRNP70 TBC1D17 TEAD2 TRPM4 TSKS

Column: 12015_2025_10896_MOESM2_ESM.pdf-395-IL4I1; 12015_2025_10896_MOESM2_ESM.pdf-844-ENSG00000104951
Genes (43): ACP4 ASPDH ATF5 C19orf81 CLEC11A CTU1 EMC10 GARIN5A GPR32 IZUMO2 JOSD2 KCNC3 KLK1 KLK10 KLK11 KLK12 KLK13 KLK14 KLK15 KLK2 KLK3 KLK4 KLK5 KLK6 KLK7 KLK8 KLK9 LRRC4B MYBPC2 MYH14 NAPSA NR1H2 NUP62 POLD1 SHANK1 SIGLEC11 SIGLEC16 SIGLEC9 SMIM47 SPIB SYT3 VRK3 ZNF473

Column: 12015_2025_10896_MOESM2_ESM.pdf-396-SIGLEC7
Genes (45): C19orf84 CD33 CEACAM18 CLDND2 ETFB FPR1 FPR2 FPR3 HAS1 IGLON5 LIM2 NKG7 PPP2R1A SIGLEC10 SIGLEC12 SIGLEC14 SIGLEC5 SIGLEC6 SIGLEC8 SIGLECL1 SPACA6 VSIG10L ZNF175 ZNF350 ZNF432 ZNF480 ZNF528 ZNF534 ZNF577 ZNF578 ZNF600 ZNF610 ZNF611 ZNF613 ZNF614 ZNF615 ZNF616 ZNF649 ZNF701 ZNF766 ZNF808 ZNF83 ZNF836 ZNF841 ZNF880

Column: 12015_2025_10896_MOESM2_ESM.pdf-397-ZNF28
Genes (45): CACNG6 CACNG7 CACNG8 CNOT3 DPRX ERVV-1 ERVV-2 LAIR1 LENG1 LILRA4 LILRA5 LILRA6 LILRB2 LILRB3 LILRB5 MBOAT7 MYADM NDUFA3 NLRP12 OSCAR PRKCG PRPF31 RPS9 TARM1 TFPT TMC4 TSEN34 VN1R2 VN1R4 VSTM1 ZNF160 ZNF320 ZNF331 ZNF347 ZNF415 ZNF468 ZNF525 ZNF665 ZNF677 ZNF761 ZNF765 ZNF813 ZNF816 ZNF845 ZNF888

Column: 12015_2025_10896_MOESM2_ESM.pdf-398-TTYH1; 12015_2025_10896_MOESM2_ESM.pdf-847-ENSG00000167614
Genes (44): BRSK1 C19orf85 CDC42EP5 COX6B2 DNAAF3 EPS8L1 FCAR GARIN5B GP6 HSPBP1 IL11 ISOC2 KIR2DL1 KIR2DL3 KIR2DL4 KIR2DS4 KIR3DL1 KIR3DL2 KIR3DL3 KMT5C LAIR2 LENG8 LENG9 LILRA1 LILRA2 LILRB1 LILRB4 NCR1 NLRP2 NLRP7 PPP1R12C PPP6R1 PTPRH RDH13 RPL28 SHISA7 SYT5 TMEM150B TMEM190 TMEM238 TMEM86B TNNI3 TNNT1 UBE2S

Column: 12015_2025_10896_MOESM2_ESM.pdf-399-ZNF628; 12015_2025_10896_MOESM2_ESM.pdf-848-ENSG00000197483
Genes (44): CCDC106 DUXA EDDM13 EPN1 FIZ1 GALP NAT14 NLRP11 NLRP13 NLRP4 NLRP5 NLRP8 NLRP9 PEG3 RFPL4A RFPL4AL1 SBK2 SBK3 SMIM17 SSC5D U2AF2 USP29 ZFP28 ZIM2 ZIM3 ZNF264 ZNF444 ZNF470 ZNF471 ZNF524 ZNF579 ZNF580 ZNF581 ZNF582 ZNF583 ZNF667 ZNF71 ZNF784 ZNF787 ZNF835 ZNF865 ZSCAN5A ZSCAN5B ZSCAN5C

Column: 12015_2025_10896_MOESM2_ESM.pdf-400-AURKC; 12015_2025_10896_MOESM2_ESM.pdf-849-ENSG00000105146
Genes (38): C19orf18 TRAPPC2B VN1R1 ZIK1 ZNF134 ZNF135 ZNF154 ZNF17 ZNF211 ZNF256 ZNF304 ZNF416 ZNF417 ZNF418 ZNF419 ZNF460 ZNF530 ZNF543 ZNF547 ZNF548 ZNF549 ZNF550 ZNF551 ZNF552 ZNF586 ZNF587 ZNF587B ZNF606 ZNF671 ZNF749 ZNF772 ZNF773 ZNF776 ZNF805 ZNF814 ZSCAN1 ZSCAN18 ZSCAN4

Column: 12015_2025_10896_MOESM2_ESM.pdf-401-ZNF329; 12015_2025_10896_MOESM2_ESM.pdf-850-ENSG00000181894
Genes (43): A1BG ANGPT4 C20orf96 CHMP2A CSNK2A1 DEFB125 DEFB126 DEFB127 DEFB128 DEFB129 DEFB132 ERVK3-1 FAM110A MZF1 NRSN2 PSMF1 RBCK1 RNF225 RPS5 RSPO4 SCRT2 SLC27A5 SLC52A3 SOX12 SRXN1 TBC1D20 TCF15 TRIB3 TRIM28 UBE2M ZBTB45 ZCCHC3 ZNF132 ZNF274 ZNF324 ZNF324B ZNF446 ZNF497 ZNF544 ZNF584 ZNF8 ZNF837 ZSCAN22

Column: 12015_2025_10896_MOESM2_ESM.pdf-402-TMEM74B; 12015_2025_10896_MOESM2_ESM.pdf-851-ENSG00000125895
Genes (41): ADAM33 ATRN AVP C20orf141 C20orf202 CPXM1 DDRGK1 DNAAF9 EBF4 FASTKD5 FKBP1A GFRA4 GNRH2 IDH3B ITPA LZTS3 MRPS26 NOP56 NSFL1C OXT PCED1A PDYN PTPRA RAD21L1 SDCBP2 SIRPA SIRPB1 SIRPB2 SIRPD SIRPG SLC4A11 SNPH SNRPB STK35 TGM3 TGM6 TMC2 TMEM239 UBOX5 VPS16 ZNF343

Column: 12015_2025_10896_MOESM2_ESM.pdf-403-SIGLEC1
Genes (44): ADISSP ADRA1D ANKEF1 AP5S1 BMP2 BTBD3 CDC25B CDS2 CENPB CHGB CRLS1 ESF1 FERMT1 GPCPD1 HAO1 HSPA12B ISM1 JAG1 LAMP5 LRRN4 MAVS MCM8 MKKS PAK5 PANK2 PCNA PLCB1 PLCB4 PRND PRNP PROKR2 RASSF2 RNF24 SHLD1 SLC23A2 SLX4IP SMOX SNAP25 SPEF1 SPTLC3 TASP1 TMEM230 TMX4 TRMT6

Column: 12015_2025_10896_MOESM2_ESM.pdf-404-NDUFAF5; 12015_2025_10896_MOESM2_ESM.pdf-853-ENSG00000101247
Genes (43): BANF2 BFSP1 CD93 CFAP61 CRNKL1 DSTN DTD1 DZANK1 FLRT3 FOXA2 GZF1 INSM1 KAT14 KIF16B KIZ MACROD2 MGME1 NAA20 NAPB NKX2-2 NKX2-4 NXT1 OTOR OVOL2 PAX1 PCSK2 PET117 POLR3F RALGAPA2 RBBP9 RIN2 RRBP1 SCP2D1 SEC23B SEL1L2 SLC24A3 SMIM26 SNRPB2 SNX5 SSTR4 THBD XRN2 ZNF133

Column: 12015_2025_10896_MOESM2_ESM.pdf-405-CSTL1; 12015_2025_10896_MOESM2_ESM.pdf-854-ENSG00000125823
Genes (46): ABHD12 ACSS1 APMAP BCL2L1 CCM2L COX4I2 CST1 CST11 CST2 CST3 CST4 CST5 CST7 CST8 CST9 CST9L DEFB115 DEFB116 DEFB118 DEFB119 DEFB121 DEFB123 DEFB124 DUSP15 ENTPD6 FOXS1 GGTLC1 GINS1 HCK HM13 ID1 MCTS2 MYLK2 NANP NINL PDRG1 PLAGL2 PYGB REM1 SYNDIG1 TM9SF4 TPX2 TTLL9 VSX1 XKR7 ZNF337

Column: 12015_2025_10896_MOESM2_ESM.pdf-406-POFUT1; 12015_2025_10896_MOESM2_ESM.pdf-855-ENSG00000101346
Genes (45): ACSS2 ACTL10 AHCY ASIP ASXL1 BPIFA1 BPIFA2 BPIFA3 BPIFB1 BPIFB2 BPIFB3 BPIFB4 BPIFB6 C20orf144 C20orf203 CBFA2T2 CDK5RAP1 CHMP4B COMMD7 DNMT3B DYNLRB1 E2F1 EDEM2 EFCAB8 EIF2S2 GGT7 GSS ITCH KIF3B MAP1LC3A MAPRE1 MMP24OS MYH7B NCOA6 NECAB3 NOL4L PIGU PROCR PXMP4 RALY SNTA1 SUN5 TP53INP2 TRPC4AP ZNF341

Column: 12015_2025_10896_MOESM2_ESM.pdf-407-MMP24; 12015_2025_10896_MOESM2_ESM.pdf-856-ENSG00000125966
Genes (44): AAR2 BLCAP BPI C20orf173 CEP250 CNBD2 CPNE1 CTNNBL1 DLGAP4 DSN1 EIF6 EPB41L1 ERGIC3 GDF5 GHRH KIAA1755 MANBAL MROH8 MTCL2 MYL9 NDRG3 NFS1 NNAT PHF20 RAB5IF RBL1 RBM12 RBM39 ROMO1 RPN2 RPRD1B SACK1C SAMHD1 SCAND1 SLA2 SPAG4 SRC TGIF2 TGIF2-RAB5IF TGM2 TLDC2 TTI1 UQCC1 VSTM2L

Column: 12015_2025_10896_MOESM2_ESM.pdf-408-LBP; 12015_2025_10896_MOESM2_ESM.pdf-857-ENSG00000129988
Genes (45): ACTR5 ADA ADIG ARHGAP40 CCN5 CHD6 DHX35 EMILIN3 FITM2 GDAP1L1 GTSF1L HNF4A IFT52 JPH2 KCNK15 KCNS1 L3MBTL1 LPIN3 MAFB MYBL2 OSER1 PABPC1L PI3 PKIG PLCG1 PPP1R16B PTPRT R3HDML RALGAPB RIMS4 SACK1D SEMG1 SERINC3 SGK2 SLC32A1 SRSF6 STK4 TOMM34 TOP1 TOX2 TTPAL WFDC12 WFDC5 YWHAB ZHX3

Column: 12015_2025_10896_MOESM2_ESM.pdf-409-SEMG2; 12015_2025_10896_MOESM2_ESM.pdf-858-ENSG00000124157
Genes (46): ACOT8 CD40 CDH22 CTSA DBNDD2 DNTTIP1 ELMO2 EPPIN EPPIN-WFDC6 MATN4 MMP9 NCOA5 NEURL2 OCSTAMP PCIF1 PIGT PLTP RBPJL SDC4 SLC12A5 SLC13A3 SLC2A10 SLC35H1 SLPI SNX21 SPATA25 SPINT3 SPINT4 SYS1 TNNC2 TP53RK TP53TG5 UBE2C WFDC10A WFDC10B WFDC11 WFDC13 WFDC2 WFDC3 WFDC6 WFDC8 WFDC9 ZNF334 ZNF335 ZSWIM1 ZSWIM3

Column: 12015_2025_10896_MOESM2_ESM.pdf-410-EYA2
Genes (45): ADNP ARFGEF2 ATP9A AURKA B4GALT5 BCAS1 BCAS4 CASS4 CBLN4 CEBPB CSE1L CSTF1 CYP24A1 DDX27 DOK5 DPM1 GCNT7 KCNB1 KCNG1 MC3R MIMS2 MOCS3 NCOA3 NFATC2 PARD6B PEDS1 PFDN4 PREX1 PTGIS PTPN1 RIPOR3 RNF114 RTF2 SALL4 SLC9A8 SNAI1 SPATA2 STAU1 SULF2 TSHZ2 UBE2V1 ZFP64 ZMYND8 ZNF217 ZNFX1

Column: 12015_2025_10896_MOESM2_ESM.pdf-411-FAM209A
Genes (43): ADRM1 ANKRD60 APCDD1L ATP5F1E BMP7 CABLES2 CDH26 CDH4 CIMIP1 CTCFL CTSZ EDN3 FAM209B FAM217B GNAS HRH3 LAMA5 LSM14B MTG2 NELFCD NPEPL1 OSBPL2 PCK1 PHACTR3 PMEPA1 PPP1R3D PRELID3B PSMA7 RAB22A RAE1 RBBP8NL RBM38 RPS21 SPO11 SS18L1 STX16 SYCP2 TAF4 TFAP2C TUBB1 VAPB ZBP1 ZNF831

Column: 12015_2025_10896_MOESM2_ESM.pdf-412-GATA5; 12015_2025_10896_MOESM2_ESM.pdf-861-ENSG00000130700
Genes (43): ABHD16B ARFGAP1 ARFRP1 BHLHE23 BIRC7 C20orf204 CHRNA4 COL20A1 COL9A3 DIDO1 DNAJC5 EEF1A2 FNDC11 GID8 GMEB2 HELZ2 KCNQ2 LIME1 MRGBP NKAIN4 NTSR1 OGFR PPDPF PRPF6 PTK6 RGS19 RTEL1 SAMD10 SLC17A9 SLC2A4RG SLCO4A1 SOX18 SRMS STMN3 TCEA2 TCFL5 TNFRSF6B TPD52L2 UCKL1 YTHDF1 ZBTB46 ZGPAT ZNF512B

Column: 12015_2025_10896_MOESM2_ESM.pdf-413-OPRL1
Genes (10): HSPA13 LIPI LKAAEAR1 MYT1 NPBWR2 PCMTD2 POTED RBM11 SAMSN1 TPTE

Column: 12015_2025_10896_MOESM2_ESM.pdf-414-NRIP1; 12015_2025_10896_MOESM2_ESM.pdf-863-ENSG00000180530
Genes (41): ADAMTS1 ADAMTS5 APP ATP5PF BACH1 BTG3 C21orf91 CCT8 CHODL CLDN17 CLDN8 CXADR CYYR1 GABPA GRIK1 HEMK2 JAM2 KRTAP13-1 KRTAP13-2 KRTAP13-3 KRTAP13-4 KRTAP15-1 KRTAP19-1 KRTAP19-2 KRTAP19-3 KRTAP19-4 KRTAP19-5 KRTAP19-6 KRTAP23-1 KRTAP24-1 KRTAP25-1 KRTAP26-1 KRTAP27-1 LTN1 MAP3K7CL MRPL39 NCAM2 RWDD2B TMPRSS15 USP16 USP25

Column: 12015_2025_10896_MOESM2_ESM.pdf-415-KRTAP19-7
Genes (43): ATP5PO CFAP298 CRYZL1 DNAJC28 DONSON EPCIP EVA1C GART HUNK IFNAR1 IFNAR2 IFNGR2 IL10RB ITSN1 KRTAP11-1 KRTAP19-8 KRTAP20-1 KRTAP20-2 KRTAP20-3 KRTAP20-4 KRTAP21-1 KRTAP21-2 KRTAP21-3 KRTAP22-1 KRTAP22-2 KRTAP6-1 KRTAP6-2 KRTAP6-3 KRTAP7-1 KRTAP8-1 MIS18A MRAP OLIG1 OLIG2 PAXBP1 SCAF4 SOD1 SON SYNJ1 TCP10L TIAM1 TMEM50B URB1

Column: 12015_2025_10896_MOESM2_ESM.pdf-416-MRPS6; 12015_2025_10896_MOESM2_ESM.pdf-865-ENSG00000243927
Genes (44): B3GALT5 BACE2 BRWD1 C21orf140 CBR1 CBR3 CHAF1B CLDN14 CLIC6 DOP1B DSCAM DYRK1A ERG ETS2 FAM3B GET1 GET1-SH3BGR HLCS HMGN1 IGSF5 KCNE1 KCNE2 KCNJ15 KCNJ6 LCA5L MORC3 MX1 MX2 PCP4 PIGP PSMG1 RCAN1 RIPK4 RIPPLY3 RUNX1 SETD4 SH3BGR SIM2 SLC5A3 SMIM11 SMIM34 TMPRSS2 TTC3 VPS26C

Column: 12015_2025_10896_MOESM2_ESM.pdf-417-PRDM15; 12015_2025_10896_MOESM2_ESM.pdf-866-ENSG00000141956
Genes (46): ABCG1 AGPAT3 AIRE C2CD2 CBS CFAP410 CRYAA CSTB DNMT3L ERVH48-1 GATD3 H2BC12L HSF2BP ICOSLG KRTAP10-1 KRTAP10-2 KRTAP10-3 KRTAP10-4 KRTAP10-5 KRTAP10-6 KRTAP10-7 KRTAP10-8 LRRC3 NDUFV3 PDE9A PDXK PFKL PKNOX1 PWP2 RRP1 RRP1B RSPH1 SIK1 SLC37A1 TFF1 TFF2 TFF3 TMPRSS3 TRAPPC10 TRPM2 TSPEAR U2AF1 UBASH3A UMODL1 WDR4 ZBTB21

Column: 12015_2025_10896_MOESM2_ESM.pdf-418-KRTAP10-9
Genes (45): ADA2 ADARB1 ATP6V1E1 BCL2L13 BID C21orf58 CCT8L2 CECR2 COL18A1 COL6A1 COL6A2 DIP2A FTCD GAB4 HDHD5 IL17RA ITGB2 KRTAP10-10 KRTAP10-11 KRTAP10-12 KRTAP12-1 KRTAP12-2 KRTAP12-3 KRTAP12-4 LSS MCM3AP MICAL3 OR11H1 PCBP3 PCNT PEX26 POFUT2 POTEH PRMT2 PTTG1IP S100B SLC19A1 SLC25A18 SLX9 SPATC1L SUMO3 TMEM121B UBE2G2 XKR3 YBEY

Column: 12015_2025_10896_MOESM2_ESM.pdf-419-gene_ENSG000; 12015_2025_10896_MOESM2_ESM.pdf-868-ENSG00000288683
Genes (44): ARVCF C22orf39 CCDC188 CDC45 CLDN5 CLTCL1 COMT DGCR2 DGCR6 DGCR6L DGCR8 ESS2 FAM246B FAM246C GGTLC3 GNB1L GP1BB GSC2 HIRA KLHL22 MED15 MRPL40 PI4KA PRODH RANBP1 RIMBP3 RTL10 RTN4R SCARF2 SEPTIN5 SERPIND1 SLC25A1 SNAP29 TANGO2 TBX1 TMEM191B TRMT2A TSSK2 TUBA8 TXNRD2 UFD1 USP18 ZDHHC8 ZNF74

Column: 12015_2025_10896_MOESM2_ESM.pdf-420-CRKL; 12015_2025_10896_MOESM2_ESM.pdf-869-ENSG00000099942
Genes (24): AIFM3 CCDC116 FAM246A HIC2 LRRC74B LZTR1 MAPK1 P2RX6 PPIL2 PPM1F PRAME RIMBP3B RIMBP3C SDF2L1 SLC7A4 THAP7 TMEM191C TOP3B UBE2L3 VPREB1 YDJC YPEL1 ZNF280A ZNF280B

Column: 12015_2025_10896_MOESM2_ESM.pdf-422-DDT; 12015_2025_10896_MOESM2_ESM.pdf-871-ENSG00000099977
Genes (45): ADORA2A AP1B1 ASPHD2 C22orf31 CABIN1 CCDC117 CHEK2 CRYBA4 CRYBB1 CRYBB2 CRYBB3 EMID1 EWSR1 GAS2L1 GGT1 GGT5 GRK3 GSTT2 GSTT4 GUCD1 HPS4 HSCB KIAA1671 KREMEN1 LHFPL7 LRRC75B MN1 MYO18B PITPNB PIWIL3 RASL10A RFPL1 RHBDD3 SEZ6L SGSM1 SNRPD3 SPECC1L SRRD SUSD2 TFIP11 TPST2 TTC28 UPB1 XBP1 ZNRF3

Column: 12015_2025_10896_MOESM2_ESM.pdf-423-NEFH; 12015_2025_10896_MOESM2_ESM.pdf-872-ENSG00000100285
Genes (43): ASCC2 CABP7 CASTOR1 CCDC157 DEPDC5 DRG1 DUSP18 EIF4ENIF1 GAL3ST1 HORMAD2 INPP5J LIF LIMK2 MORC2 MTFP1 MTMR3 NF2 NIPSNAP1 OSBP2 OSM PATZ1 PES1 PIK3IP1 PISD PLA2G3 PRR14L RNF185 RNF215 SEC14L2 SEC14L3 SEC14L4 SEC14L6 SELENOM SF3A1 SFI1 SLC35E4 SMTN TBC1D10A TCN2 THOC5 TUG1 UQCR10 ZMAT5

Column: 12015_2025_10896_MOESM2_ESM.pdf-424-YWHAH; 12015_2025_10896_MOESM2_ESM.pdf-873-ENSG00000128245
Genes (46): APOL1 APOL2 APOL3 APOL4 APOL5 APOL6 BPIFC C1QTNF6 C22orf42 CACNG2 CIMIP4 CSF2RB CYTH4 EIF3D ELFN2 FBXO7 FOXRED2 HMGXB4 HMOX1 IFT27 IL2RB ISX KCTD17 LARGE1 MB MCM5 MFNG MPST MYH9 NCF4 PVALB RAC2 RASD2 RBFOX2 RFPL2 RFPL3 RTCB SLC5A1 SLC5A4 SSTR3 SYN3 TIMP3 TMPRSS6 TOM1 TST TXN2

Column: 12015_2025_10896_MOESM2_ESM.pdf-425-CARD10
Genes (42): ANKRD54 APOBEC3A APOBEC3B APOBEC3C APOBEC3D APOBEC3F BAIAP2L2 C22orf23 CBX6 CBY1 CDC42EP1 CSNK1E DDX17 DMC1 DNAL4 EIF3L FAM227A GALR3 GCAT GGA1 GTPBP1 H1-0 JOSD1 KCNJ4 KDELR3 LGALS1 LGALS2 MAFF MICALL1 NOL12 NPTXR PDXP PICK1 PLA2G6 POLR2F SH3BP1 SLC16A8 SOX10 SUN2 TMEM184B TOMM22 TRIOBP

Column: 12015_2025_10896_MOESM2_ESM.pdf-426-APOBEC3G; 12015_2025_10896_MOESM2_ESM.pdf-875-ENSG00000239713
Genes (45): ACO2 ADSL APOBEC3H ATF4 CACNA1I CBX7 CCDC134 CHADL CSDC2 DESI1 DNAJB7 ENTHD1 EP300 GRAP2 L3MBTL2 MCHR1 MEI1 MGAT3 MIEF1 MIURF MRTFA PDGFB PHF5A PMM1 POLR3H RANGAP1 RBX1 RPL3 RPS19BP1 SACK1F SGSM3 SHISA8 SLC25A17 SNU13 SREBF2 ST13 SYNGR1 TAB1 TEF TMA7B TNRC6B TOB2 XPNPEP3 XRCC6 ZC3H7B
